Source: Rummagene, which extracts columns of genes from supplementary tables. Genes are given as human symbols even where the study used another organism, and not in the table's order.

Genes (76): SPATA2L STXBP3 TSC22D2 CALCOCO2 FLAD1 SH3BP2 CWF19L1 SOD1 NACC2 FSCB VCL NSFL1C PHAX CWF19L2 RNF141 NCAPG2 TMEM59 INTS1 STOML2 EXOSC9 LSG1 TBC1D10B RFC5 CREBRF TESK2 SLCO2B1 FIG4 TUBA4A SLC14A2 TCAP EIF3A DAZAP2 TMEM150A ACO2 DGAT2 COL19A1 HADHB TYSND1 CLIP1 SBDS RTCA FAHD1 SUPV3L1 AMER1 NSA2 USB1 SLU7 AP3B1 WDR1 IRS1 ATP5F1C GLMP SPTY2D1 SEC22B EMSY SLC1A5 FBRS RPAP2 WDR3 TICAM1 CCDC137 NUP54 PLEKHO2 ARAF ATP5IF1 NEFH LYVE1 SLC25A28 LDLR SLC17A3 IFI30 RPL6 AIFM1 NUP43 ADAR USP45
Column: msy198_supp.docx-2-Gene_symbol
Caption: tuna species (also including the genera Euthynnus, Auxis, Katsuwonus, and Allothunnus) are regionally endothermic (**supplementary fig. S1**)  Click here for additional data file

Paper: PMC6340463
